Paper: PMC9334343
Source: Rummagene, which extracts columns of genes from supplementary tables. Genes are given as human symbols even where the study used another organism, and not in the table's order.

Column: mmc1.docx-1-Promoter
Genes (18): SLC3A1, SRC, PLXND1, SKAP2, LGALS4, SLC32A1, HOXA4, COL20A1, MRGPRF, GCNT2, UNC5CL, PCK1, ARHGEF15, POMK, ACVRL1, PARD6B, EBPL, HOXA9
